Gene lists read by software from the paper's tables and supplementary files (Rummagene). Names were converted to human gene symbols, whatever the organism studied; row order is not kept.

Genes (6): EGFR, MYC, MYCN, FNDC3A, CCND1, CCND2
Column: 12885_2016_Article_2303.nxml--Gene
Caption: Validation of six genes, MYC, MYCN, CCND**1**  The summary of quantitative real-time PCR results for potential six candidate oncogenes amplification in study group of samplesMYCAmp n (%)Nor n (%)MYCNEGFRFNDC3ACCND1CCND2

Paper: PMC4831153
